Paper: PMC11850651
Source: Rummagene, which extracts columns of genes from supplementary tables. Genes are given as human symbols even where the study used another organism, and not in the table's order.

Column: msaf028_supplementary_data.pdf-1-Unnamed_2
Genes (30): HAS1, HAS2, KRT10, KRT12, KRT13, KRT14, KRT15, KRT16, KRT17, KRT18, KRT19, KRT20, KRT23, KRT24, KRT25, KRT26, KRT27, KRT28, KRT31, KRT32, KRT33A, KRT33B, KRT34, KRT35, KRT36, KRT37, KRT38, KRT39, KRT40, KRT9

Column: msaf028_supplementary_data.pdf-4-Unnamed_2
Genes (28): HBS1L, KRT1, KRT18, KRT2, KRT3, KRT4, KRT5, KRT6A, KRT6B, KRT6C, KRT7, KRT71, KRT72, KRT73, KRT74, KRT75, KRT76, KRT77, KRT78, KRT79, KRT8, KRT80, KRT81, KRT82, KRT83, KRT84, KRT85, KRT86
